Paper: PMC11912222
Source: Rummagene, which extracts columns of genes from supplementary tables. Genes are given as human symbols even where the study used another organism, and not in the table's order.

Column: SC-016-D4SC08215J-s001.pdf-113-Atom_1
Genes (10): BBS9, C2, C5, C6, C9, NUCLEOLIN, PLAC8, POLR3H, SUPT20H, TBL1XR1

Column: SC-016-D4SC08215J-s001.pdf-115-C12
Genes (6): BBS9, C2, C4A, C5, C9, TBL1XR1

Column: SC-016-D4SC08215J-s001.pdf-115-C11
Genes (5): C12orf57, C3, C4A, NUCLEOLIN, POLR3H

Column: SC-016-D4SC08215J-s001.pdf-117-C1
Genes (7): BBS9, C2, C5, C6, C7, C9, PLAC8

Column: SC-016-D4SC08215J-s001.pdf-117-C2
Genes (9): C12orf57, C2, C3, C4A, C5, C6, C9, PLAC8, TBL1XR1

Column: SC-016-D4SC08215J-s001.pdf-118-C21
Genes (7): BBS9, C12orf57, C6, NUCLEOLIN, PLAC8, POLR3H, TBL1XR1

Column: SC-016-D4SC08215J-s001.pdf-124-Atom_1
Genes (12): BBS9, C12orf57, C2, C4A, C5, CD82, CDK5RAP2, CKLF, PLAC8, POLR3H, SUPT20H, TBL1XR1

Column: SC-016-D4SC08215J-s001.pdf-125-C27
Genes (12): C3, C6, C7, CDK5RAP1, CDK5RAP2, CKLF, CNOT11, MIEN1, NUCLEOLIN, POLR3E, POLR3F, POLR3G

Column: SC-016-D4SC08215J-s001.pdf-127-C2
Genes (8): BBS9, C2, C4A, C5, C9, CD82, POLR3H, TBL1XR1

Column: SC-016-D4SC08215J-s001.pdf-127-N3
Genes (7): BBS9, C12orf57, C2, C4A, C9, CD82, SUPT20H
